Source: Rummagene, which extracts columns of genes from supplementary tables. Genes are given as human symbols even where the study used another organism, and not in the table's order.

Genes (14): PAK1, CDC42, SLC25A35, ERBB4, PPARGC1A, MAP2K2, SLC22A3, PRKCB, PIK3R5, TIMM10, TMEM126B, SLC25A4, PIK3R1, INPP5A
Column: TJP-603-3463.nxml-Table_1-Gene

Paper: PMC12148204
